Gene lists read by software from the paper's tables and supplementary files (Rummagene). Names were converted to human gene symbols, whatever the organism studied; row order is not kept.

Genes (6): MRAP2, NALF1, RB1CC1, TACO1, TNRC6C, WSB1
Column: 12864_2022_Article_8373.nxml--Nearest_gene
Caption: GWAS catalogue that overlapped with genes in our QTL intervals are listed in Table **5**  Human GWAS catalogue for BMI, height, and obesity overlap of genes in QTL intervals for average daily weight gain in three pig breeds and multi-breed meta-analysisMC4RPMAIP1IQCEAMZ1GNA12LEPRLEPROTSLC17A4SLC17A1SLC17A2SLC17A3TRIM38HIST1H2BDBTN1A1ZNF322PRSS16U6DDX42MAP3K3THRBBMP2DNAJB6UBE3C

Genes (22): AMZ1, BMP2, BTN1A1, DDX42, DNAJB6, GNA12, H2BC5, IQCE, LEPR, LEPROT, MAP3K3, MC4R, PMAIP1, PRSS16, SLC17A1, SLC17A2, SLC17A3, SLC17A4, THRB, TRIM38, UBE3C, ZNF322
Column: 12864_2022_Article_8373.nxml--Gene

Paper: PMC8845347
